Paper: PMC12655612 (part 2 of 4)
Source: Rummagene, which extracts columns of genes from supplementary tables. Genes are given as human symbols even where the study used another organism, and not in the table's order.

Column: NIHMS2113393-supplement-Data_S11.xlsx-Supplementary_Data_11-Log2_Fold_Change_of_immune_response-associated_genes_at_24_hr_from_Gene_Ontology_Theme_showing_min_pct_0_25_p_val_adj_0_05_only
Genes (192): ACLY ACTG1 ADAR AHCYL1 AKR1C1 AKR1C2 AKR1C3 ALOX5 APLP1 APLP2 APP ARPC1A ARPC2 ASAH1 ATF3 ATF6B ATP6AP2 ATP6V0C ATP6V1A BLVRB BMP2 BSG BTG1 BTG2 BTG3 CANX CAPZA2 CAPZB CCNL1 CD44 CD47 CD59 CD81 CD99 CDC42 CDKN1A CDKN2A CEBPD CFH CFLAR CHGA CLDN4 CLU COMMD7 COX16 COX5B COX7C CST3 CTNNB1 CTSB CTSD DDX60 DUSP1 DUSP5 EEF1A1 EEF2 EGFL7 EGR1 EIF4A2 EIF4G2 FBXO7 FKBP1A FOS FOXP1 FTL GPX4 GRN GSTP1 HEXB HIPK2 HLA-E HNRNPA2B1 HNRNPC HNRNPDL HOPX HSP90AA1 HSPA5 ID1 IER3 IFI44 IFI6 INHBA IRF1 IRF7 IRF9 ITGB1 ITM2C JUN JUNB JUND KDM6B KIF5C KLF6 KLHL42 LAMP1 LGALS3BP LY6E MAFF MARCKS MCL1 MTDH MX1 NCKAP1 NCOA7 NFE2L2 NFKBIA NFKBIZ NPNT NR4A2 OAS1 P4HB PAK3 PARP9 PCBP2 PDIA3 PKM PLAGL1 PLD3 PLOD3 PLSCR1 PML PNRC1 POMC PPIA PPP1R15A PPP2CB PPY PRNP PSMA1 PSMD2 PSMD8 PTEN PTPRN2 RASGRP1 REG3A RGS16 RHOA RHOB RNF130 RPA3 RPL13A RPL14 RPL15 RPL27 RPL27A RPL30 RPL34 RPL35 RPL38 RPL41 RPLP0 RPLP1 RPS14 RPS2 RPS23 RPS27A RPS27L RPS3 RPS9 RRAGD SAMHD1 SAT1 SERPING1 SLC12A2 SOD2 SP100 SQSTM1 SURF4 TAP1 TENT5A TICAM1 TNFAIP3 TNFRSF21 TRIB1 TRIM56 TRIM8 TTR UBC UBE2D2 UBE2D3 UBE2E3 UBE2M UBE2V2 VAMP2 VAPA VEGFA WASF2 WSB1 XBP1 YWHAB ZC3H12A ZFP36L1

Column: NIHMS2113393-supplement-Data_S11.xlsx-Supplementary_Data_11-Log2_Fold_Change_of_immune_response-associated_genes_at_48_hr_from_Gene_Ontology_Theme_showing_min_pct_0_25_p_val_adj_0_05_only
Genes (154): AKT1 APOL6 APP ATF3 ATP6V0B ATP6V0C ATP6V0E2 C2CD4A C2CD4B CALM1 CALR CD44 CD55 CD63 CD81 CDC42SE2 CDKN1A CEBPD COX14 COX20 COX5A COX5B COX7B COX8A CREB3L2 CST3 CTSZ CYCS DDX60 DNAJB9 DNAJC3 DTX3L DZIP3 EEF1A1 EEF2 ELOC ERO1A EXOSC6 FOS FOSB FTH1 GCH1 GFPT1 GSTO1 GSTP1 HLA-A HLA-B HLA-C HLA-E HOPX HSPA1A HSPA1B HSPA5 IER3 IFI27 IFI35 IFI44 IFI44L IFI6 IFIT1 IFIT2 IFIT3 IGFBP7 IRF1 IRF7 IRF9 ISG15 ITM2C JAK1 JUNB LY6E MVP MX1 NAMPT NFASC NFKBIA OAS1 OAS3 ODC1 PFKP PGRMC1 PLIN2 PLSCR1 PRDX4 PRDX5 PSMA3 PSMA6 PSMA7 PSMB10 PSMB3 PSMB4 PSMB6 PSMB8 PSME1 PSME2 PSMF1 PTGES3 PTPRN2 QPCT RABGAP1L RNF213 RPL10A RPL13A RPL15 RPL18 RPL21 RPL23 RPL23A RPL27 RPL27A RPL30 RPL31 RPL35 RPL36AL RPL37A RPL38 RPL4 RPL7 RPL9 RPS11 RPS14 RPS16 RPS2 RPS3A RPS6 RPSA SAT1 SEC61B SEC61G SERPINB6 SKP1 SNAP25 SOCS1 SOD1 SOD2 SPPL2A SQSTM1 SRI STAP2 STAT1 STAT3 TAPBP TBL1X TERF2IP TIMP2 TKT TUBB4B UBA52 UBB UBC VEGFA WFS1 XBP1 YWHAE

Column: NIHMS2113393-supplement-Data_S11.xlsx-Supplementary_Data_11-Log2_Fold_Change_of_vesicle-associated_genes_at_48_hr_from_Gene_Ontology_Theme_showing_min_pct_0_25_p_val_adj_0_05_only
Genes (129): ACTR2 AKT1 ALDOA ANXA2 APLP2 APP AQP3 ASAH1 ASPH ATP1B1 ATP6V0B ATP6V0C ATP6V0E2 ATP6V1D B4GAT1 BACE1 BRI3 C1GALT1C1 CALM1 CALM2 CALR CAMK2D CAT CD55 CD81 CHPF CHST9 CIB1 CLIC1 CLU CST3 CTSB CTSD CTSH CTSZ DNAJC3 DPP7 DYNLT1 EDIL3 EEF1A1 EEF2 FTH1 FTL FXYD3 GAPDH GGA2 GNAS GNG10 GNG5 GOLGA2 GSDMD GSTP1 GYG1 HLA-A HLA-C HMGB1 HSP90AA1 HSPA1A HSPA1B INS INSR ITGB1 ITM2B ITPR1 KDELR1 KIF13A LAMP1 LAMP2 LDLR MAGT1 MVP MYL6 MYO1B NAPRT NFASC NME2 NPC2 PCMT1 PDGFA PPIA PRDX4 PSAP PSMA3 PSMA6 PSMA7 PSMB10 PSMB3 PSMB6 PSMB8 PSME1 PSME2 PTGES2 PTPRN2 QPCT RAB12 RAB26 RAB3B RAP1A RPS27A RTN1 S100A11 SERPINB1 SERPINB6 SGSM1 SLC30A8 SLC36A4 SNAP25 SREBF1 SRI SRP14 ST3GAL5 STX3 TAGLN2 TFRC TIMP1 TIMP2 TMSB4X TOLLIP TSPAN1 TTR TUBA1C TUBB4B TUSC3 UBA52 UBB VAMP2 VLDLR WASL WSCD2

Column: NIHMS2113393-supplement-Data_S11.xlsx-Supplementary_Data_11-Log2_Fold_Change_of_mitochondria-associated_genes_at_24_hr_from_Gene_Ontology_Theme_showing_min_pct_0_25_p_val_adj_0_05_only
Genes (97): AKR1C1 AKR1C3 ATF3 ATP1B1 ATP5MC1 ATP5MC2 ATP5MC3 ATP5MG ATP5PO ATP6AP1 ATP6AP2 ATP6V0C ATP6V1A ATP6V1G1 BSG BTG1 CCNI CKMT1A CLU COX11 COX16 COX5B COX6C COX7A1 COX7A2 COX7B COX7C COXFA4 CYCS DUSP1 ENO1 ENO2 ERRFI1 ETFB ETFDH FOS FTL GADD45GIP1 GAPDH GPX3 GPX4 HINT2 HSPA5 IDS IER3 IFI27L2 IFI6 JUN JUNB KLF6 LDHA MAFF MIF MPC1 MRPL28 MRPL33 MRPL40 MRPS24 MYH9 NDUFA1 NDUFA13 NDUFA6 NDUFB4 NDUFB7 NDUFS5 NDUFV2 P4HA2 PAM PDK3 PDK4 PGK1 PNRC1 PPA1 PPP1R15A PRDX3 PRNP PTPRK RHOB RPS27A RPS3 RRAGD SDHC SLC25A3 SLC25A5 SLC25A6 TMBIM6 TNFAIP3 TOMM20 TPD52 TPI1 TXN UQCRB UQCRH VDAC1 VEGFA WSB1 ZNF292

Column: NIHMS2113393-supplement-Data_S14.xlsx-Supplementary_Data_14-Genes_from_pseudotime_trajectory_analysis_heatmaps_in_Fig_4_and_Extended_Data_9
Genes (68): AKAP12 ARX ATP5MC2 BRI3 CCNI CHRM3 ETV1 HINT1 IAPP INS LY6H NPNT PAM PAPPA2 PCSK1 PCSK1N PFDN5 PPY RPL10 RPL11 RPL12 RPL13 RPL15 RPL19 RPL21 RPL22 RPL26 RPL28 RPL29 RPL30 RPL32 RPL35A RPL37 RPL39 RPL41 RPL5 RPL7 RPL7A RPL8 RPL9 RPS10 RPS12 RPS13 RPS15 RPS15A RPS18 RPS21 RPS23 RPS24 RPS25 RPS27A RPS28 RPS3 RPS3A RPS4X RPS5 RPS6 RPS7 RPS8 SEC11C SERTM1 SLC6A4 SLITRK6 SNRPG SPOCK1 TM4SF4 TMEM47 TPT1

Column: NIHMS2113393-supplement-Data_S14.xlsx-Supplementary_Data_14-Unnamed_1
Genes (108): AKAP8L ARG2 ARRDC3 ATF4 BHLHE41 BRIX1 BTF3 BTG1 CCNL1 CDKN2AIP CEBPB CEBPG CIRBP CLK1 CLTA CNBP COPS2 DBP DDIT3 DNAJA2 DUSP8 EIF1 EIF1B EIF4A2 EIF5 EMC9 FAU FTH1 GABARAP GGNBP2 GTF3A H2AC6 H3-3B HMGB2 HNRNPDL HNRNPH3 HSPD1 ID1 ID3 IFRD1 ISCU JMJD6 JUN JUND KLF11 KLHL24 MAP1LC3B MIF MKNK2 MT1X MT2A NACA NPM1 NR1D1 NR1D2 OAZ1 OSER1 PER1 PFDN2 PHF1 PIP4P1 POLR1D POLR2H PPP1R15A PSMA7 PSMD12 PTMA RACK1 RBCK1 RBM39 RHEB RNF187 RPL14 RPL17 RPL18 RPL18A RPL24 RPL36 RPL36A RPL36AL RPS16 RPS19 RPS19BP1 RPS27 RPS27L RPS9 RSL24D1 RSRC2 SARNP SAT2 SLC3A2 SQSTM1 SRRM1 SRSF3 SRSF7 SYF2 TAF1D TCEA1 THUMPD2 TOMM20 TRA2B TRIB3 TXNL1 UBC UBE2B UBXN1 VAPA ZNF292

Column: NIHMS2113393-supplement-Data_S14.xlsx-Supplementary_Data_14-Unnamed_3
Genes (38): ACTG1 ANXA2 BIRC3 CAMK2N1 CEBPD CLIC1 CXCL1 CXCL2 CXCL8 DDIT3 F10 FTH1 FTL GBP2 GNG5 HINT1 ICAM1 ID1 ID3 IFIT1 IFIT3 ISG15 MT1E MT1X MT2A MX1 MX2 NCOA7 NDUFV2 NFKBIA OAS1 S100A11 SERPINA1 SOD2 TNFRSF12A VIM VMP1 ZC3H12A

Column: NIHMS2113393-supplement-Data_S14.xlsx-Supplementary_Data_14-Unnamed_4
Genes (25): ARRDC4 CD63 CHGB CLDN7 CPE EIF1 G6PC2 GNAS GPX3 IGFBP2 MAFB MOB1B MUC13 PCSK2 PDK4 PLCE1 PPIB PTPRN RABAC1 RNASEK RSAD2 SCG2 SLC30A8 SLC7A2 SMOC1

Column: NIHMS2113393-supplement-Data_S14.xlsx-Supplementary_Data_14-Unnamed_6
Genes (175): A2M ACTB ADGRA2 AEBP1 AGR2 AGR3 ANKRD36C ANXA2 ANXA3 BASP1 BGN C11orf96 C19orf33 CALD1 CCDC3 CCL2 CCND1 CDKN2B CEACAM6 CFL1 CLDN1 COL3A1 COL4A2 COL5A2 COXFA4L2 CREB5 CTRB1 CYGB DCN EDNRA EEF1A1 EEF1D EEF1G EIF1 FAU FLNA FOLR1 FSTL1 FTH1 FTL FXYD3 GEM GGT5 H1-2 HSD11B1 IFI16 IGFBP4 IGFBP7 IL32 ITGA1 ITGA2 ITGA4 ITGB1 JPT1 KCNE4 KRT19 KRT7 LAMB3 LDHB LGALS1 LHFPL6 LUM MARCKS MGP MGST1 MMP7 MUC1 MYH9 MYL12A MYL12B MYL6 NACA NPM1 OLFML1 PCDH18 PDGFRB PLAC9 PLXDC1 PRR16 PRSS3 PTGIR RAB11FIP1 RACK1 RASL12 RGS10 RGS5 RPL10 RPL11 RPL12 RPL13 RPL13A RPL14 RPL15 RPL17 RPL18 RPL18A RPL19 RPL21 RPL22 RPL23A RPL24 RPL26 RPL27 RPL27A RPL28 RPL29 RPL30 RPL32 RPL35 RPL35A RPL36 RPL36A RPL37 RPL37A RPL38 RPL39 RPL41 RPL5 RPL7 RPL7A RPL8 RPL9 RPLP1 RPLP2 RPS10 RPS11 RPS12 RPS13 RPS14 RPS15 RPS15A RPS16 RPS18 RPS19 RPS2 RPS21 RPS23 RPS24 RPS25 RPS27 RPS27A RPS28 RPS3 RPS3A RPS4X RPS5 RPS6 RPS7 RPS8 S100A10 S100A11 S100A6 SH3BGRL3 SLFN11 SOX4 SPARC SPTBN1 TACSTD2 THY1 TIMP1 TMSB10 TMSB4X TNFAIP6 TNFRSF12A TOMM20 TPM1 TPM2 TPT1 TRMT112 TUBA1A TUBB3 TWIST2 UBA52 UPP1 VIM

Column: NIHMS2113393-supplement-Data_S14.xlsx-Supplementary_Data_14-Unnamed_7
Genes (14): ANXA4 APCS ATP1A1 CLU CRP FXYD2 GAPDH GPX2 PPP1R1B SERPINA1 SERPINA3 SERPINA6 SLC4A4 SPP1

Column: NIHMS2113393-supplement-Data_S14.xlsx-Supplementary_Data_14-β_cell_viral_titer_GFP_groups_DEG_min_pct_0_25_p_val_adj_0_05
Genes (837): ABHD10 ABHD14A ACADVL ACBD3 ACP1 ACSL3 ACTG1 ADCYAP1 ADH5 ADM ADNP AHCYL1 AIG1 AK6 AKIRIN1 AKIRIN2 AKR1A1 AKT1 ALDH1A1 ALDOA ANAPC11 ANKRD10 ANKRD12 ANKRD49 ANKRD9 ANP32E ANTKMT ANXA11 ANXA5 AOPEP APBB2 APLP1 APLP2 AQP3 ARF5 ARF6 ARHGEF9 ARID4B ARID5B ARL1 ARL16 ARL4D ARPP19 ARRDC3 ASB9 ATF4 ATOX1 ATP2B1 ATP5MC1 ATP5MC2 ATP5ME ATP5PO ATP6V0B ATP6V1A ATRAID B2M B3GALT4 B4GAT1 BAG1 BEND7 BEX3 BLVRB BOLA3 BRD4 BRD7 BRIX1 BSCL2 BTF3 BTG3 BUB3 C11orf71 C12orf57 C12orf75 C19orf53 C1GALT1 C1GALT1C1 C1QL1 C1orf122 C1orf35 C1orf50 C1orf52 C2CD4A C2CD4B C6orf62 CALM1 CALM2 CAMLG CASR CCAR1 CCDC59 CCDC66 CCNG2 CCNI CCNL1 CD55 CD63 CD72 CD99 CDC37L1 CDC42SE1 CDC42SE2 CDKN1A CDKN1C CDKN2A CDKN2AIP CDV3 CEBPB CFL2 CGGBP1 CHD2 CHD9 CHGB CHMP3 CHORDC1 CHPF CHTOP CHURC1 CIART CIRBP CIROZ CKB CLGN CLIC1 CLK1 CMTM8 CNBP CNIH2 CNIH4 CNOT4 CNPY2 COA3 COMT COMTD1 COX14 COX17 COX19 COX20 COX5B COX7A1 COX7A2 COX7B COX7C COX8A COXFA4 COXFA4L3 CPE CPEB4 CPQ CREBRF CRIP2 CSNK1D CSTB CTSA CTSD CUTA CWC22 CXXC5 CYB5R1 CYP2E1 DAD1 DALRD3 DAP DCUN1D5 DCXR DDIT3 DDOST DDX39A DDX39B DDX3X DGCR6L DGUOK DHX15 DHX36 DLK1 DNAJC12 DNAJC2 DNAJC3 DNASE2 DNPH1 DPM3 DSTN DTD1 DUSP12 DUSP15 DUSP3 DYNC1LI1 DYRK2 DYRK4 EBPL ECEL1 ECHS1 EDEM3 EDF1 EEF1A2 EEF1B2 EEF1G EGFL7 EHBP1L1 EIF1B EIF4A3 EIF4G2 EIF4H EIF5 ELF2 ELF3 ELL2 EMC7 EMC9 ENO1 ENOPH1 ENPP2 ENY2 EPAS1 EPC1 EPCAM EPHX1 EPRS1 ERP29 ESCO1 ESF1 ESYT1 FAM133B FAM162A FAM168B FAM174A FAM204A FAM229B FAM32A FBXW7 FFAR1 FGFR1OP2 FIS1 FKBP11 FKBP2 FNBP4 FNDC3B FOS FTH1 FTL FXYD2 FXYD6 FYTTD1 G6PC2 GAD2 GADD45A GADD45B GADD45G GAMT GDA GFER GGNBP2 GJD2 GKAP1 GLRX5 GLS GMFB GNAS GNG10 GNG2 GNG5 GNL3 GNPTG GOLGA2 GOLT1B GOSR2 GPRC5C GRK3 GSTP1 GTF2A1 GUK1 H1-2 H2AC25 H2AC6 H2AZ1 H3-3A HACL2 HADH HAGH HAX1 HDAC2 HDDC3 HDIP1 HEXB HIGD1A HINT2 HLA-A HLA-B HLA-C HLA-E HLTF HMGB2 HMGCL HMGN2 HMGN4 HMGN5 HNRNPD HNRNPDL HNRNPH1 HNRNPH3 HOPX HSCB HSP90AB1 HSPA5 HSPB6 HTATIP2 ID1 ID2 ID3 ID4 IDS IER3 IFI27L1 IFI27L2 IFI6 IFIT1 IFRD1 IFT20 IGFBP2 IGFBP5 ILKAP INA INS INSIG1 IPO7 IRF2BP2 IRS2 ISCU ISL1 ITGAE ITSN2 JMJD1C JMJD6 JUN JUNB JUND KCNH2 KCNK16 KCNMB2 KDELR1 KIF22 KIF5B KLF10 KLHL24 KLHL28 KMT2E KMT5B KPNA3 KRR1 KTN1 LAMTOR1 LAPTM4B LARP4 LCOR LGALS3BP LGALS8 LGI2 LGMN LIN7B LLPH LMNA LRPAP1 LRRC24 LRRFIP1 LSM10 LSM5 LSM6 LSM7 LUC7L LUC7L2 LYRM9 MAD2L2 MAFA MAFG MAGED2 MAP3K13 MAPK1IP1L MAPRE1 MARCKS MBIP MCEE MCL1 MDM2 MED10 MED28 MED30 MED8 MEF2A MESD METRN METTL25B MGST2 MICOS10 MICU2 MIDN MIER1 MIF MINDY2 MOB4 MORN2 MPHOSPH10 MRLN MRPL33 MRPL40 MRPL41 MRPL44 MRPL49 MRPL52 MRPS10 MRPS21 MRPS33 MT-ATP6 MT-CO1 MT-CYB MT-ND2 MT-ND3 MT-ND4 MT-ND4L MT-ND5 MTERF4 MTRFR MXRA7 MYH14 MYL12B MYL6 MZT2A MZT2B NAA38 NAA50 NACA NARS1 NCOA3 NDUFA11 NDUFA3 NDUFA6 NDUFA7 NDUFAF4 NDUFB1 NDUFB4 NDUFB7 NDUFC1 NDUFS5 NEMF NENF NEUROD1 NFE2L2 NFKBIA NFYB NICOL1 NIFK NKX6-1 NME1 NOP58 NPM2 NPTX2 NR1D1 NR1D2 NSRP1 NUDT16 NUDT9 NUS1 NXT1 OGA OLFM2 ORMDL2 OSER1 OSGIN2 OSTC P4HA2 P4HTM PAGR1 PAIP2 PAPSS2 PARK7 PARVB PAX6 PCGF5 PCMT1 PCNP PCP4 PDCD5 PDE4DIP PDIA3 PDK4 PDRG1 PDX1 PEBP1 PEX39 PFDN2 PFDN4 PFN2 PGRMC1 PHF23 PHF5A PHYHIPL PIGK PIGP PIM3 PIN1 PIN4 PJA2 PKM PLAGL1 PLCXD2 PLEKHA1 PLEKHF2 PLK2 PML PMVK PNISR PNMA2 PNRC1 PNRC2 POLR1D POLR1F POLR1H POLR2H POLR2I POLR2J POMC PPDPF PPIA PPIG PPM1K PPP1R15A PPP1R1A PPP1R35 PPP2CA PRDX4 PRDX5 PRDX6 PRELID3B PRKAG2 PRPF38B PRSS23 PSAP PSENEN PSMA7 PSMB1 PSMB4 PSMF1 PTPN2 PXK RAB30 RAB3GAP2 RABAC1 RABGAP1L RAP1B RASD1 RASGEF1B RASSF6 RB1CC1 RBIS RBM25 RBM39 RBM7 RBM8A RBP4 RBX1 RCHY1 RCN1 RCOR3 REV1 RGS17 RGS4 RGS9 RHEB RHOB RIN2 RNASEK RNF187 RNF2 ROMO1 RPA2 RPA3 RPF1 RPL10 RPL13 RPL13A RPL14 RPL15 RPL17 RPL19 RPL22L1 RPL23A RPL24 RPL27 RPL27A RPL28 RPL30 RPL32 RPL34 RPL35 RPL36 RPL36AL RPL38 RPL39 RPL41 RPL6 RPL9 RPLP1 RPS12 RPS14 RPS15 RPS16 RPS2 RPS21 RPS23 RPS27 RPS27A RPS3 RPS3A RPS4Y1 RPS5 RPSA RSBN1 RSRC2 RTF1 RTF2 RTN1 RTN3 RTN4 RWDD1 RWDD4 RYBP S100A6 SAMD1 SARAF SAT1 SCD5 SCG2 SCG3 SCGB2A1 SCGN SDF2 SDF2L1 SEC61G SEC62 SELENOW SERPINB6 SESN1 SF3B6 SGCE SGMS2 SGPP2 SH3BGRL SH3BGRL3 SH3GLB1 SIAH1 SIKE1 SKP1 SLBP SLC22A17 SLC25A11 SLC25A33 SLC2A4RG SLC36A4 SLC7A2 SLTM SMAD5 SMAD7 SMAD9 SMIM10L1 SMIM22 SMIM30 SMPDL3A SNAPC1 SNRNP48 SNRPA1 SNRPB2 SNRPD1 SNRPD2 SNRPF SNX3 SOCS2 SOCS6 SOD1 SON SPCS1 SPCS2 SPINT2 SPPL2A SPRYD3 SQSTM1 SREBF1 SREK1 SREK1IP1 SRP19 SRP54 SRPK2 SRRM1 SRSF10 SRSF11 SRSF3 SRSF7 SST SSU72 STK32C STMN2 STX1A STXBP5 SUB1 SURF1 SURF2 SYF2 SYNCRIP SYNGR4 SYP SYT16 SYT5 SYTL1 SZRD1 TAF1D TAGLN3 TARS1 TATDN1 TBCC TBPL1 TCEA1 TDG TENT5A TENT5C TESC TFAM TFF3 TGDS TGFBR3L THAP1 THUMPD2 TIAL1 TIMCC TIMM10B TIMM17A TIMP2 TLK2 TM2D2 TM4SF4 TM7SF2 TM9SF2 TMA7 TMBIM4 TMBIM6 TMEM107 TMEM11 TMEM14C TMEM170A TMEM258 TMEM263 TMEM37 TMEM59 TMEM70 TMOD1 TMSB4X TNFRSF12A TOB1 TOMM5 TOMM6 TOMM7 TOPORS TPGS1 TPT1 TRA2B TRAF4 TRAPPC4 TRAPPC5 TRIM8 TRIQK TRMT10C TSC22D1 TSLIG2 TSPAN1 TSPYL4 TTC3 TTR TUBB2B TUBB4B TUNAR TUSC3 TXNDC15 UBA52 UBB UBC UBE2B UBE2D1 UBE2D3 UBE2I UBL5 UBXN6 UCHL1 UGDH UNC119 UQCC3 UQCR11 UQCRH UQCRQ USF2 USP12 UTP23 VKORC1 VMP1 VPS26A VPS72 WDR26 WDR33 WDR74 WFS1 WLS WNT4 XPA XPO1 XPOT XPR1 XRN2 YAF2 YPEL2 YPEL5 YRDC YWHAZ YY1 ZBED3 ZBTB38 ZC3H15 ZCCHC10 ZCCHC14 ZFAND5 ZFP36 ZFP36L2 ZNF292 ZNF326 ZNF331 ZNF385D ZNF44 ZNF580 ZNF593 ZNF639 ZNF655 ZNF721 ZNHIT3

Column: NIHMS2113393-supplement-Data_S14.xlsx-Supplementary_Data_14-Average_expression_of_top_upregulated_genes_in_β_cell_viral_titer_GFP_groups_obtained_from_DEG_min_pct_0_25_p_val_adj_0_05
Genes (73): ACTG1 ALDH1A1 ANXA11 ARRDC3 ASB9 BEX3 C2CD4A CD99 CDKN1C CEBPD CHGA CIROZ COX7A1 DDIT3 DLK1 DNAJC12 DPM3 ECEL1 EEF1A2 FTH1 FTL G6PC2 GSTP1 H2AC6 H3-3B HLA-B HLA-E HMGB2 HNRNPDL HOPX HSPA5 HSPB6 ID1 ID3 IER3 IGFBP2 INS JUN JUNB LAPTM4B MAFA MDH2 MT-ND4L MYL12B NEUROD1 NFKBIA NICOL1 NR1D1 OSTC PAPSS2 PCP4 PFN2 PKM PPP1R1A PPY PRSS23 RBP4 RNF187 RPL27A RPS4Y1 SCG2 SCGB2A1 SCGN SHISAL2B SQSTM1 SST TMEM258 TMOD1 TSPAN1 TUBB4B VMP1 XBP1 ZFP36L2

Column: NIHMS2113393-supplement-Data_S14.xlsx-Supplementary_Data_14-α_cell_viral_titer_GFP_groups_DEG_min_pct_0_25_p_val_adj_0_05
Genes (603): A1CF AAK1 ABAT ABCA1 ABCD3 ABCF1 ABHD2 ABLIM1 ACADVL ADA2 ADGRG1 ADGRG2 ADH5 AHI1 AKIRIN1 ALPK3 ANXA2 ANXA5 ANXA6 AP1S2 AP2M1 AP3D1 APLP1 APOH AQP3 ARFGEF3 ARPC1B ARPC2 ARPC3 ARRDC3 ARRDC4 ARSA ASS1 ATP2A3 ATP2B4 ATP5MC1 ATP6V1D BACC1 BACE1 BBLN BCAT2 BCKDHA BDP1 BEX3 BIRC3 BNIP3L BRI3 BRK1 BSCL2 BSG BUD23 C2CD4A C2CD4B CACFD1 CALR CAMK2G CAMK2N1 CAPN1 CASTOR2 CD109 CD164 CD320 CD44 CD63 CD99 CDC42EP3 CDC42SE2 CDK5RAP1 CDKN1C CEBPD CEP126 CHD3 CHGB CHID1 CHLSN CIB1 CIRBP CKB CKLF CLU CMAS CMIP CNIH2 CNNM3 CNPY2 CNPY3 COBL COL27A1 COQ8A COX7A1 COX7A2 COXFA4L3 CPNE3 CREBRF CRYBA2 CSDE1 CTSD CTSZ CUTA DACH1 DAD1 DBI DDX17 DEPP1 DNAJC12 DOP1B DPYSL2 DSP DUSP26 DYNLT1 EEF1A1 EEF1G EEF2 EGFL7 EGR1 EHHADH EIF1 EIF2B3 EIF4A2 EIF4B EIF4EBP2 ELAPOR1 ELAVL4 EMC10 EPB41L4B EPHX1 EPHX2 ERBB3 ETFB ETFDH EVA1A EXOSC1 F10 FABP5 FADS1 FAM174B FAP FAU FBXW5 FBXW7 FCGRT FEZ2 FGFR1 FGFR4 FKBP4 FKBP8 FLOT1 FNDC3B FOS FOSB FRMD4B FRRS1L FTCD FTL FXYD2 G6PC2 GADD45G GC GCNT1 GGA2 GLRX GLS GNAS GNG10 GPR137B GPX3 GPX4 GRIA3 GRM4 GRSF1 GSS GSTO2 GSTP1 GTF2A2 GTF2I GTF3C6 GUCY1B1 H2AJ H3-3A HDGF HEPACAM2 HERPUD1 HIGD1A HINT1 HLA-A HLA-B HLA-C HLA-E HMGCS2 HMGN1 HNF4A HNRNPC HNRNPM HNRNPU HOOK2 HOPX HSD17B11 HSP90AA1 HSP90B1 HSPB1 HSPE1 IAPP ID1 IFITM2 IFT57 IGF1R IGFBP7 IL1R1 INHBA IQSEC1 IQSEC3 IRF2BP2 IRF9 IRX2 ITGB1 ITM2C ITPR1 JUN KANK1 KCNH6 KCNJ3 KCNK15 KCNK16 KCNK17 KCNMA1 KCNMB2 KIF12 KIF13A KIF5C KLHDC2 KLHL24 KLHL42 KXD1 LAMB1 LAMP2 LAPTM4B LBH LDHA LDLR LDLRAP1 LGALSL LMNA LRP11 LRPAP1 LTBR MAF MAFB MAN1A1 MAP1B MAP1LC3A MAP4 MAP9 MARCKS MBD4 MEIS2 METRN MGAT1 MGST2 MICOS13 MIDN MIF MIMS2 MLEC MLF2 MLXIPL MMP24OS MOB1B MPHOSPH8 MRLN MRPL24 MRPS35 MT-ATP6 MT-ATP8 MT-CO1 MT-CO2 MT-CO3 MT-CYB MT-ND1 MT-ND2 MT-ND4L MT2A MTMR7 MTUS1 MUC13 MVD MVP MYL12A MYL12B N4BP2L2 NAA20 NACA NAMPT NAPRT NAXE NBL1 NCALD NDN NDRG1 NDUFB11 NDUFB2 NDUFV2 NELFCD NENF NEURL1 NFKBIA NGRN NHERF1 NHLRC2 NICOL1 NKX2-2 NME2 NNMT NOL4 NONO NOP53 NOVA1 NPC2 NPDC1 NPM1 NPNT NR1D2 NR4A1 NRCAM NRXN1 NT5C3B NUCB1 NUCB2 NUCKS1 NUDC NUTF2 ODC1 OPTN ORAI2 ORMDL2 P4HB PABPC1 PAM PAPSS2 PARP1 PARVB PAX6 PCBP2 PCDH17 PCGF5 PCLO PCSK1N PCSK2 PCYOX1 PDCD5 PDCD6 PDE8A PDIA6 PDLIM2 PDXP PDZD2 PDZK1 PELI3 PEMT PER3 PGP PGR PGRMC1 PHF14 PHIP PI4KB PIAS1 PKM PLCE1 PLD3 PLIN3 PLP2 PMM1 PNISR PNN PNRC1 POLR2J3 POMC POPDC3 PPA1 PPP1CB PPP1R3E PPP2R2B PPP6R2 PRDX5 PRKCE PSAP PSMB10 PSMB8 PSME2 PTEN PTOV1 PTP4A3 PTPRF PTPRN PTPRN2 QSOX1 RAB11B RAB26 RAB3B RAB3IP RAB4B RABL6 RAC1 RALGAPA2 RAP1A RAP1GAP RASD1 RASGRF1 RASSF7 RBM10 RBM25 RBP4 REEP3 REG1A RGS11 RGS4 RHOB RIC3 RIN2 RING1 RNASEK RNF213 ROGDI RPH3AL RPL11 RPL13 RPL13A RPL14 RPL17 RPL18 RPL21 RPL22 RPL24 RPL26 RPL27 RPL27A RPL29 RPL3 RPL30 RPL34 RPL36 RPL36A RPL37 RPL38 RPL39 RPL6 RPL7 RPL8 RPL9 RPLP2 RPS11 RPS13 RPS14 RPS15A RPS16 RPS2 RPS21 RPS23 RPS25 RPS26 RPS27 RPS27A RPS28 RPS29 RPS3 RPS3A RPS6KA3 RRAS RUFY3 S100A10 S100A11 SAT2 SCD SCG3 SCG5 SCGB2A1 SCGN SDAD1 SDC2 SDF2L1 SEC61G SELENOM SERF2 SERINC1 SERPINB11 SERPINE2 SF3B2 SFPQ SGK3 SGSM3 SH3GL2 SHISAL2B SIL1 SIPA1L3 SLC16A9 SLC22A17 SLC25A36 SLC25A39 SLC25A41 SLC25A5 SLC2A4RG SLC30A8 SLC3A2 SLC5A1 SLC75A1 SLC7A2 SLC7A8 SLIRP SMARCA2 SMARCD3 SMIM24 SMIM29 SNRNP70 SNRPN SOCS1 SOD2 SPINK1 SPINT2 SPP1 SPPL2A SQLE SREBF1 SRGAP2C SRI SST SSTR3 SSU72 ST13 ST18 STAG2 STAP2 STAT1 STMN1 STMN2 STX16 STX1A STX3 SYNPO SYP SYT5 TAF10 TBL1XR1 TCEAL2 TCEAL3 TCF25 TIMM10 TIMP1 TIMP2 TKT TLCD4 TLE2 TM4SF4 TMBIM4 TMED10 TMED3 TMED8 TMEM176B TMEM45B TMEM86B TMOD1 TMSB10 TMSB4X TMX4 TNFSF10 TPD52 TPM1 TPT1 TRMU TSPAN33 TSPYL1 TTC3 TTR TUBA1A TUBA1B TUBA4A TUBB4B TUSC3 UBA52 UBE2N UBXN1 UBXN4 UCN3 UNC119 UQCRQ USF2 USH1C VEGFA VGF VIL1 VMP1 VOPP1 VPS29 WFS1 WSB1 WWC1 XBP1 XRN1 YIPF2 YWHAH YWHAQ ZKSCAN1 ZNF483 ZNF580

Column: NIHMS2113393-supplement-Data_S14.xlsx-Supplementary_Data_14-Average_expression_of_top_upregulated_genes_in_α_cell_viral_titer_GFP_groups_obtained_from_DEG_min_pct_0_25_p_val_adj_0_05
Genes (59): ARRDC4 ASS1 ATP1B1 BIRC3 C2CD4A C2CD4B CEBPD CHGA COX6C COX7A2 CRYBA2 DBI EGR1 ELF3 EPHX1 ERBB3 FXYD2 GLS HINT1 HMGCS2 HSPB1 IAPP ID1 IER3 IFITM2 INHBA MAFB MOB1B MT-ND4L MT2A MUC13 NDRG1 NDUFB1 NFKBIA NNMT PAPSS2 PDZK1 PLCE1 PLIN3 PSME2 PTP4A3 ROMO1 RPS26 RPS29 S100A10 SLC25A5 SLC7A2 SMIM24 SOCS1 SOD2 SPINK1 SST TNFSF10 TUBA1A TUBA1B VGF VIM VMP1 XBP1

Column: NIHMS2113393-supplement-Data_S14.xlsx-Supplementary_Data_14-Ductal_cell_viral_titer_GFP_groups_DEG_min_pct_0_25_p_val_adj_0_05
Genes (199): ACAA2 ACTG1 ADAR AKR1C3 AMBP ANXA1 APCDD1 AQP1 ARF5 ARHGDIA ARID4B ARL6IP1 ATP1B1 ATP5F1C ATP5IF1 ATP5MC1 ATP5MC2 ATP5MC3 ATP5MG ATP5MJ ATP5PF AUP1 BBC3 BIRC3 BKGD BLVRB CAPN12 CAT CCNI CD40 CD81 CDC42EP1 CHCHD10 CLU COMMD6 COX17 COX6B1 COX6C COX8A COXFA4 CP CTDNEP1 CTSH CXCL8 DDIT4 DDT DMAC1 DMTN EEF1A1 ETFB FAU FGF19 FILIP1L FLRT2 FOSB GATM GC GCG GLRX5 GNAS GSTM4 GTF2H5 H3-3A H3-3B HADHA HADHB HLA-B HLA-DQB1 HLA-DRB5 HLA-E HMGB1 HMGN3 HSP90AA1 IAPP IDH2 IFI44L IFIH1 IFIT2 IFIT3 IFITM2 IFNGR2 IGFBP3 IL32 IMPA2 IRF9 ITGB3BP JUN KCNJ16 KIF12 LGALS3BP LGMN MDH1 MGST2 MICOS10 MLF2 MPC1 MPC2 MT-CYB MTCH1 NDUFA13 NDUFA2 NDUFB3 NDUFS1 NFKBIA NICOL1 NMI NNMT NUDT14 OAS3 OCIAD2 PCBP2 PDIA6 PEBP1 PEX6 PHC2 PKM PLSCR1 PPDPF PPIC PPY PSMB10 PSMB9 PSME1 PSME2 PTGR1 RAMP1 RBCK1 RCN1 RERG RIGI RPL11 RPL15 RPL26 RPL30 RPL35 RPL35A RPL36 RPL36A RPL36AL RPL37A RPL38 RPL39 RPL9 RPLP2 RPS14 RPS15 RPS15A RPS18 RPS2 RPS21 RPS24 RPS25 RPS27 RPS28 RPS3A S100A6 SAA1 SAA2 SAT2 SCNN1A SCP2 SDHB SEC61G SECISBP2 SERPINA3 SH3YL1 SLC16A7 SLC3A1 SLC3A2 SLC4A4 SLIRP SMIM24 SNIP1 SORBS2 SP100 SP110 SPATS2L SPINT2 STARD10 STMP1 TAGLN2 TAP1 TAP2 TENT5A TM7SF3 TMA7 TMEM256 TMEM59 TRIM47 TSPAN8 UBC UBL5 UQCR10 UQCRB UQCRC2 VMP1 VNN2 VTCN1 YWHAQ

Column: NIHMS2113393-supplement-Data_S14.xlsx-Supplementary_Data_14-Average_expression_of_top_upregulated_genes_in_ductal_cell_viral_titer_GFP_groups_obtained_from_DEG_min_pct_0_25_p_val_adj_0_05
Genes (61): ADAR ANXA1 APCDD1 AQP1 ATP5F1E ATP5MC1 ATP5MC3 BST2 CHCHD10 COX6C COXFA4 CTSH CXCL8 DDX60 FGF19 FILIP1L FLRT2 FOSB GCG HLA-DQB1 HLA-DRB5 HMGN3 IAPP IFI44L IFI6 IFIT1 IFIT2 IFIT3 IFITM3 IGFBP3 IMPA2 ISG15 ISG20 LCN2 LY6E MX1 NFKBIA NICOL1 NNMT OAS1 OAS3 OCIAD2 PDZK1IP1 PPDPF PPY RPL34 RPS26 RPS28 RPS29 S100A6 SAA1 SAA2 SEC61G SERPINA3 SH3YL1 SLC3A1 SLC4A4 STAT1 TAP1 TOMM7 TSPAN8

Column: NIHMS2113393-supplement-Data_S1.xlsx-Supplementary_Data_1-Primer_Sequences
Genes (12): CHGA DDIT3 GCG GUSB IFIH1 INS IRF1 ISG15 NKX6-1 RIGI SST TBP

Column: NIHMS2113393-supplement-Data_S2.xlsx-Supplementary_Data_2-Whole_Islets_DEG_min_pct_0_25_p_val_adj_0_05
Genes (1241): AAK1 AAMDC ABCA1 ABCA5 ABCC8 ABHD10 ABHD12 ABHD13 ABHD16A ABI2 ABR ACLY ACSL1 ACTB ACTG1 ACTR10 ADAR ADCYAP1 ADGRG1 ADIPOR1 AGO2 AGO3 AHCYL1 AHI1 AIG1 AK2 AKAP8L AKAP9 AKIRIN1 AKR1B1 AKR1C1 AKR1C3 AKT1 AKTIP ALCAM ALDH9A1 ALG2 ALKBH5 ALPK3 ALYREF AMPD2 ANGPTL4 ANKH ANKRD10 ANKRD12 ANKRD13D ANXA11 ANXA7 AOPEP AP2S1 AP3D1 APLP1 APOBEC2 APP APPL1 APRT AQP3 ARF1 ARFGAP2 ARFGEF3 ARG2 ARHGEF10L ARHGEF9 ARID1B ARID5B ARL16 ARMCX1 ARMCX3 ARPC1A ARPC1B ARPC3 ARPP19 ARRDC3 ARX ASAP1 ASPHD1 ATF3 ATF6B ATOX1 ATP13A1 ATP1B1 ATP2A3 ATP2B1 ATP5F1E ATP5IF1 ATP5MC3 ATP5PF ATP6AP1 ATP6AP2 ATP6V0C ATP6V0E1 ATP6V0E2 ATP6V1A ATP6V1D ATP6V1G1 ATP6V1H ATPAF1 ATRX ATXN10 ATXN2 AUP1 B2M B3GAT3 B4GALT3 B4GALT4 BAG1 BAIAP3 BBX BCAM BCAT2 BCL7B BEND7 BEX1 BEX2 BEX3 BEX4 BHLHE41 BID BIRC3 BKGD BLVRB BNIP3 BPTF BRAF BRD2 BRD4 BRD7 BRI3BP BRK1 BSG BST2 BTBD3 BTG2 BTG3 C12orf75 C15orf61 C1GALT1 C1QL1 C1QTNF4 C2CD4A C2CD4B C5orf15 C8orf82 CACNA1A CACNA1D CACYBP CADM1 CADPS CALM2 CALY CAMK2B CAMK2N1 CAPNS1 CAPZA2 CBFA2T2 CBX3 CBX6 CCND3 CCNI CCNL1 CCNL2 CCNY CD200 CD24 CD320 CD47 CD63 CD81 CD99 CDC42 CDC42BPA CDC42EP3 CDC42SE2 CDIP1 CDK10 CDK13 CDK2AP1 CDK2AP2 CDK5R2 CDS2 CELF3 CELF4 CEP126 CEP15 CERK CERS6 CFC1 CHCHD1 CHCHD2 CHD7 CHD9 CHGA CHKB CHLSN CHMP2A CHMP3 CHPF CHPT1 CHST9 CIB1 CIRBP CITED2 CLDN3 CLDN7 CLIC1 CLOCK CLU CMC1 CMIP CMPK1 CMTM8 CNBP CNIH2 CNOT7 CNOT9 CNP CNTN1 COA3 COA6 COL18A1 COL4A1 COL4A2 COL6A1 COMMD6 COX16 COX5B COX6B1 COX6C COX7A1 COX7C COXFA4 CPD CPE CPEB4 CREB1 CRELD1 CRLS1 CRYL1 CRYZL1 CSNK1E CSNK1G2 CSNK2B CST3 CSTB CTBP1 CTDNEP1 CTDSPL CTSC CTSF CTSZ CXXC5 CYB561 CYBA CYCS CYP51A1 DAAM1 DAD1 DAP DAPK1 DAZAP1 DCK DCXR DDR1 DDT DDX17 DDX39B DDX3X DDX3Y DEPP1 DGKZ DHRS7 DHX36 DIDO1 DMTN DNAJB2 DNAJB9 DNAJC12 DNAJC2 DNAJC3 DNAJC7 DNPEP DNPH1 DPM3 DPP6 DPP7 DST DSTN DSTYK DUS1L DUSP1 DUSP26 DUSP3 DUSP8 DYNC2I2 DYNLL1 DYNLRB1 DZIP3 EDEM3 EDF1 EEF1A1 EEF1B2 EEF1D EEF1G EEF2 EFR3A EGR1 EIF1AX EIF1AY EIF2AK1 EIF2AK2 EIF2S2 EIF3H EIF3K EIF4A2 EIF4E EIF4EBP1 EIF5A ELAVL4 ELF3 ELK4 ELP5 EMC10 EMC6 EMD ENO2 ENOPH1 ENPP2 ENPP4 ENSA EPB41L3 EPC1 EPCAM EPM2AIP1 EPS8L2 ERG28 ERGIC3 ERLEC1 ERO1B ERP29 ERRFI1 ETFB ETV6 EVA1B EVL EWSR1 FAM174A FAM3C FAP FASN FAU FBXO17 FBXO3 FBXO7 FBXW4 FBXW5 FBXW7 FFAR1 FGD4 FGFR1 FIP1L1 FKBP4 FKBP8 FLNA FNBP4 FNTA FOS FOXA2 FOXO3 FOXP1 FOXP4 FRRS1L FTH1 FTL FUS FXYD2 FXYD5 G6PC2 GABARAP GABARAPL2 GABRB3 GAD2 GADD45GIP1 GALNT11 GAMT GATAD1 GCG GCH1 GDA GDI1 GLIS3 GLT8D1 GLTP GLUL GMCL1 GNA11 GNAI2 GNAO1 GNAS GNB1 GNB5 GNG10 GNG11 GNG4 GOLGA4 GOLPH3 GORASP2 GPAA1 GPBP1 GPRC5C GPS2 GPX4 GRIA3 GRK3 GSN GSTO1 GTF2I GYG1 GYPC H1-10 H1-2 H2AJ H2AZ1 H3-3B HABP4 HADH HDAC5 HEPACAM2 HEXB HIBADH HIPK2 HLA-A HLA-B HLA-C HLA-DPB1 HLA-F HMGB1 HMGCS1 HMGN1 HMGN2 HNRNPA1 HNRNPA2B1 HNRNPDL HNRNPH1 HOMER2 HOMER3 HOOK1 HOOK2 HOPX HPRT1 HSD17B12 HSD17B8 HSF4 HSP90AA1 HSP90B1 HSPA1B HSPA4L HSPA5 HSPD1 IAPP ICA1 ID3 ID4 IDI1 IDS IFI6 IFITM2 IFITM3 IFNGR2 IFT57 IGFBP2 IGFBP4 IGFBP5 IMMP1L INA ING2 INPP1 INPP5F INS INSIG1 INSM1 INTS10 IP6K2 IRF2BP2 IRF2BPL IRF9 IRS2 ISL1 ISYNA1 ITFG1 ITGA1 ITGB1 ITGB8 ITM2C ITSN2 JADE1 JMJD1C JUN JUND KAT6B KCNK1 KCNMA1 KDELR2 KDM6B KHDRBS1 KIF12 KIF1A KIF21A KIF5C KLF6 KLHDC10 KLHL36 KLHL42 KMT2A KMT2E KPNA6 KXD1 LAMB1 LAMP1 LAMTOR1 LAMTOR2 LAMTOR3 LAMTOR4 LAPTM4B LCORL LDHB LDLR LDLRAP1 LENG8 LEPROTL1 LGALS1 LGALS3 LIMCH1 LLGL2 LMBRD1 LMO7 LNPEP LONRF2 LPIN1 LPIN2 LRCH3 LRP11 LRP5 LRRC42 LRRC75A LTAP1 LTBR LUC7L LUC7L3 LY6E LYSMD2 MACROH2A1 MAFA MAGED1 MAGI1 MAN1A2 MAP1B MAP1LC3A MAP2 MAP3K13 MAP4K5 MAP7D1 MAP9 MAPK10 MAPK13 MAPK1IP1L MAPK8IP2 MAPK9 MAPRE1 MAPRE3 MARK2 MAST4 MBOAT2 MCUB MDK MDM4 MEAF6 MEGF9 MEIS1 MEIS2 MEST METRN MGAT4A MGMT MIB2 MIDN MINDY2 MLF2 MLLT6 MLXIPL MMAB MMP24OS MNX1 MOAP1 MOCS2 MORF4L1 MPC1 MPC2 MPG MRLN MRPL23 MRPL40 MRPS15 MRPS16 MRPS18C MRPS35 MSI2 MSMO1 MSN MT-ATP6 MT-ATP8 MT-CO1 MT-CO3 MT-CYB MT-ND1 MT-ND6 MTA1 MTCH1 MTF2 MTLN MUC13 MXRA7 MYCBP2 MYEF2 MYH10 MYL6 MZT2A N4BP2L2 NACA NAPA NBEA NBEAL2 NBL1 NCOR2 NDFIP1 NDUFA1 NDUFA13 NDUFA3 NDUFB10 NDUFB2 NDUFB4 NDUFB9 NDUFS2 NDUFS4 NDUFS5 NDUFS6 NELFB NELFCD NENF NEU1 NEURL1 NEUROD1 NFASC NFATC2IP NFIC NFKBIA NFKBIZ NGRN NKTR NKX2-2 NKX6-1 NME2 NME7 NMRK1 NNMT NOC2L NOL4 NOP10 NOP53 NOVA1 NPDC1 NPM1 NPNT NPTN NPTX2 NQO1 NRSN2 NRXN1 NSA2 NSD3 NT5C3A NUCB2 NUDT3 NUDT4 NUPR1 NUPR2 NUTF2 OBSL1 OCIAD1 ODC1 OGA OLA1 OPTN OST4 OTUB1 OTULINL P4HB P4HTM PABPN1 PAK3 PAM PAPOLA PAPSS2 PARK7 PARM1 PARP1 PARVB PATJ PAX6 PCBD1 PCDH17 PCLO PCM1 PCNX4 PCP4 PCSK1 PCSK1N PCSK2 PDE4DIP PDIA3 PDIA6 PDK3 PDK4 PDLIM2 PDPK1 PDX1 PEBP1 PEG10 PEPD PERP PEX6 PFDN2 PFKL PFN2 PGAM1 PGAP4 PGK1 PGLS PGRMC2 PHC2 PHF1 PHF14 PHIP PHKB PHLDA2 PIAS1 PIN1 PIN4 PIP4P1 PITPNC1 PKIB PKM PLAGL1 PLCXD3 PLD3 PLIN2 PLP2 PLPP5 PLXNB1 PLXNB2 PM20D2 PMEPA1 PNISR PNMA2 PNN PNRC1 PODXL2 POGZ POLR2J3 POM121 POM121C POMC POMGNT1 POMP PPA1 PPA2 PPDPF PPFIA1 PPIB PPIC PPM1K PPP1R14B PPP1R16A PPP1R1A PPP1R9A PPP2CA PPP2R5A PPT1 PPY PRDX1 PRDX3 PRKACB PRKAR1A PRKRA PRMT2 PRNP PRPF38B PRRC2A PRSS2 PRSS23 PRXL2C PSD PSMA2 PSMA5 PSMA7 PSMB4 PSMB5 PSMB7 PSMD8 PTGR1 PTOV1 PTP4A2 PTPN3 PTPRJ PTPRN PTPRN2 PTS PURA PXK PYURF QDPR QPCT QTRT1 R3HDM4 RAB11A RAB11B RAB11FIP1 RAB13 RAB26 RAB3B RAB3IP RAB5A RAB7A RABAC1 RABGAP1L RABGGTB RABL6 RACK1 RAD21 RAD23A RALGAPA1 RALGDS RAP1GAP2 RARRES2 RASD1 RASSF6 RASSF7 RBBP7 RBM10 RBM23 RBM25 RBM26 RBM39 RBP4 RCAN3 REG1A REG1B REPIN1 RER1 RETREG1 RETREG2 REV3L REXO2 RFK RFX6 RGP1 RGS17 RGS9 RHOB RHOBTB3 RHOC RHOT2 RIC3 RIMS2 RING1 RIPPLY2 RNASEH2C RNF130 RNF149 RNF181 RNF6 RPA3 RPH3AL RPL10 RPL11 RPL12 RPL13 RPL13A RPL14 RPL15 RPL17 RPL18 RPL18A RPL19 RPL21 RPL22 RPL23A RPL24 RPL26 RPL26L1 RPL27 RPL27A RPL29 RPL30 RPL32 RPL34 RPL35 RPL35A RPL36 RPL36A RPL36AL RPL37 RPL37A RPL38 RPL4 RPL41 RPL7 RPL7A RPL7L1 RPL9 RPLP1 RPLP2 RPN2 RPS10 RPS12 RPS13 RPS14 RPS15 RPS15A RPS16 RPS17 RPS18 RPS19 RPS2 RPS23 RPS24 RPS26 RPS27 RPS27A RPS27L RPS28 RPS29 RPS3 RPS4X RPS4Y1 RPS6 RPS7 RPS8 RPS9 RPSA RRAGD RSRP1 RTN1 RTN4 RUFY3 RUNDC3A S100A10 S100A11 S100A13 S100A6 SAFB2 SAMD11 SAMD12 SAMD4B SAMD5 SARAF SATB1 SC5D SCARB2 SCD SCD5 SCG3 SCG5 SCGB2A1 SCOC SDCCAG8 SDHC SDR39U1 SEC11C SEC23B SEC24D SEC61B SECISBP2 SEM1 SENP6 SERF2 SERGEF SERPINH1 SESTD1 SET SETD5 SEZ6L2 SF1 SF3B5 SF3B6 SFPQ SGCE SGMS2 SGPP2 SGSM3 SHISAL2B SLBP SLC17A5 SLC25A1 SLC25A29 SLC25A33 SLC25A39 SLC25A4 SLC25A6 SLC29A1 SLC29A4 SLC2A4RG SLC35E1 SLC36A4 SLC39A6 SLC43A2 SLC4A4 SLC4A7 SLC71A1 SLC7A1 SLC9D1 SLFN5 SMAD2 SMAD7 SMCO4 SMDT1 SMIM24 SMIM29 SMOC1 SMPD1 SMS SNAP25 SNRNP70 SNRPB SNRPE SNRPN SNX3 SORBS2 SORL1 SOX4 SPAG16 SPCS1 SPCS2 SPINT1 SPINT2 SPIRE1 SPPL2A SPRYD3 SQLE SREBF2 SREK1 SRP9 SRRM2 SRSF11 SRSF6 SRSF8 SSBP1 SSBP4 SSR4 SST SSU72 ST8SIA3 STAP2 STARD10 STARD3NL STAT3 STBD1 STMN2 STUB1 STX16 STX1A STXBP1 STXBP6 STYXL1 SUN1 SUPT20H SURF1 SURF4 SUZ12 SYNE2 SYNE4 SYP SYT13 SYT16 SYT4 SYT7 TAF7 TAGLN3 TALDO1 TBCA TBL1X TCEAL2 TCEAL3 TCF25 TDP2 TECR TENT5A TERF2IP TGFBR3L TGOLN2 TIA1 TIMM17B TIPARP TLE2 TLE5 TM7SF3 TMBIM6 TMED10 TMED2 TMED3 TMED4 TMED6 TMED9 TMEM160 TMEM170A TMEM176A TMEM230 TMEM245 TMEM259 TMEM59 TMEM61 TMEM8B TMEM9B TMOD1 TMSB10 TMSB4X TMX4 TNFRSF21 TNPO2 TNRC6B TOB1 TOM1L1 TOX3 TPD52 TPI1 TPPP3 TPRKB TPT1 TRA2B TRAP1 TRAPPC5 TRIB1 TRIM33 TRIM56 TRIM8 TRMU TRNP1 TSC22D1 TSPAN13 TSPAN2 TSPAN3 TSPAN7 TSPO TSPYL1 TSPYL2 TSR2 TTC14 TTC17 TTC3 TTLL7 TTR TUBA1A TUBA1B TUBB2A TUSC1 TUSC3 TXN TXNDC11 TXNDC17 UAP1 UBA52 UBB UBC UBE2D3 UBE2E3 UBE2F UBE2M UBE2N UBE2V2 UBL3 UBQLN2 UBXN1 UBXN4 UCHL1 UCN3 UNC119 UNC13A UPK3BL1 UQCR10 UQCRB USP1 USP11 USP9Y UTP18 VAMP2 VAPA VDAC1 VEGFA VEGFB VGF VIM VLDLR VOPP1 VPS13A VPS28 VPS37A VWA5A VWA5B2 WBP1 WDR6 WNT4 WRNIP1 WSB1 WWC1 XBP1 YBEY YBX3 YIPF2 YIPF6 YPEL2 YWHAE YWHAH YWHAQ ZBTB20 ZBTB7A ZDHHC14 ZHX1 ZKSCAN1 ZMAT3 ZMYND8 ZNF264 ZNF292 ZNF358 ZNF37A ZNF395 ZNF397 ZNF462 ZNF579 ZNF580 ZNF655 ZNF791 ZNRD2
